Gene lists read by software from the paper's tables and supplementary files (Rummagene). Names were converted to human gene symbols, whatever the organism studied; row order is not kept.

Genes (657): A1BG ABCF2 ABI3BP ABITRAM ABTB3 ACBD4 ACKR3 ACLY ACP5 ADA ADAMTS1 ADIPOR2 ADPGK AGA AGO2 AIF1 AIP AKT1 ALG3 ALKBH5 ANGPT1 ANGPT2 ANGPTL2 ANGPTL4 ANKRD16 ANKRD9 ANTXR1 AOPEP AP1S1 AP2S1 APLNR APLP2 APOBEC3C APOC1 APOL3 AQP3 ARFGEF1 ARHGDIB ARIH2 ARMCX3 ARPC1A ASB13 ASCC2 ASPN ATN1 ATP6V0E1 ATP6V1B2 AURKB B4GALT7 BAHCC1 BBX BCAT2 BCL6 BCOR BDKRB2 BGLAP BGN BTN3A3 C14orf132 C1QB C1QC C1QTNF1 C1QTNF7 C6orf120 CAB39L CALD1 CAPRIN2 CAPZB CARD11 CARMIL1 CASKIN2 CAT CBR1 CC2D1A CC2D2A CCDC3 CCDC80 CCDC92 CCL5 CCN1 CCN2 CCN4 CCNL1 CCNT1 CD163 CD33 CD38 CD48 CD52 CD83 CD84 CD99L2 CDADC1 CDC42EP5 CDH15 CDK16 CDK5RAP2 CDKN1C CDV3 CENPV CFH CFL1 CFLAR CHAD CHAF1A CHAF1B CHD7 CHI3L1 CHN1 CITED2 CIZ1 CKAP5 CLEC11A CLN3 CLN6 CLTA CLTB CLU CNKSR3 CNOT10 COCH COL11A1 COL12A1 COL14A1 COL21A1 COL3A1 COL5A1 COL5A2 COL6A1 COL6A3 COL8A2 COMMD5 COP1 COQ9 COX7A1 CPE CPXM2 CREB3L1 CRISPLD2 CSE1L CSNK1G2 CSPG4 CST3 CTBP1 CTBP2 CTSZ CUL1 CXCL14 CXCR3 CYB5R4 CYBB CYBRD1 CYP27A1 DAGLB DCAF8 DCHS1 DCN DDOST DDX31 DDX3X DEF6 DHCR7 DHPS DHRS7B DHX15 DHX35 DHX8 DIP2C DKC1 DKK1 DKK3 DNAJB11 DNAJB6 DPT DSE DSPP DST DUSP10 DYNLRB1 DZIP1 ECRG4 EDIL3 EFEMP2 EFS EGFL6 EGFR EHD3 EHMT2 EIF5A ENOSF1 ENSA EOLA2 EPC1 EPHB3 ERGIC3 ERRFI1 F5 FAM114A1 FAM177A1 FARP1 FAT3 FAT4 FBXO7 FBXW2 FBXW7 FCGR2C FCRLA FGFR1 FGFR2 FGFR3 FHL1 FHL2 FIBIN FIGNL1 FLI1 FLRT2 FLRT3 FNBP1L FNTA FOS FOSL2 FOXC1 FOXF1 FOXO3 FRAS1 FRMD6 FUT8 FXN FYN FZD1 GALNT12 GALNT6 GATD3 GBA2 GBP1 GCN1 GDE1 GDI2 GEMIN4 GHITM GIMAP5 GJA1 GLCCI1 GLOD4 GLYR1 GNG12 GNG2 GOLGA8B GPBP1L1 GPC1 GPR153 GPR158 GPRC5C GPRC5D GPSM1 GSE1 GTSE1 GULP1 GYG1 GYPC HADHA HBE1 HBS1L HECW2 HELLS HES1 HGF HLA-B HLA-DRA HLA-DRB1 HMOX2 HNRNPC HNRNPDL HNRNPF HNRNPUL2 HOXA10 HOXA9 HPCAL1 HPDL HSP90AB1 HSPA12A HSPA4 HSPA8 HSPD1 ID3 ID4 IFI30 IFTAP IGDCC4 IGFBP5 IGFBP7 IGL IGSF6 IL17RB ILF3 INSIG1 IRAG2 IRAK1 IRF4 IRX3 ITGA11 ITGA2B ITGAV ITGB2 ITGB5 ITGB7 ITGBL1 JUNB KALRN KARS1 KAT5 KAZALD1 KCNE4 KCNJ15 KCNN3 KDM2A KIAA0040 KIAA1217 KLF2 KLF9 KLHL15 KLHL20 KPNA1 KRAS LAMB1 LAMP2 LAPTM4A LAPTM5 LARP6 LAT2 LATS2 LCP1 LCP2 LDOC1 LIMA1 LIMK1 LMBR1 LRP1 LRP11 LRP4 LRRC15 LRRN1 LUM LYN MAB21L2 MAD2L1 MAFF MAML3 MAP1B MAP2K2 MAP3K20 MAP3K7 MAP4 MAPK9 MAPRE3 MBTPS1 ME2 MECR MED28 METTL13 MFSD12 MGA MGST1 MICAL2 MIEF1 MMP2 MN1 MOB4 MPDU1 MPEG1 MPP1 MRC2 MRPL24 MRPL28 MRPS18B MRPS34 MSH6 MSX1 MSX2 MT1E MT1F MT1HL1 MT1M MT1X MTMR4 MTMR6 MXD3 MXRA5 MYBL2 MYCBP2 MYLK NAP1L4 NAV2 NBL1 NCAM1 NCAPD2 NELFCD NFAT5 NFATC1 NFE2L1 NFIB NFKB1 NID2 NIPBL NKD2 NMT1 NNMT NPTX2 NR2F2 NR4A3 NRP2 NRROS NSD1 NSD2 NSFL1C NUP210 NUP50 NUP98 NXN OAS3 OCIAD1 OLFML1 P4HB PA2G4 PALLD PAPSS2 PARVA PCDH18 PCDHB10 PDE3A PDE3B PDE4D PDE7B PDGFA PDGFRA PDLIM4 PDZRN4 PEA15 PECAM1 PEG10 PEG3 PEX1 PFKFB3 PFN1 PGD PGK1 PHLDB2 PICALM PIGC PITRM1 PLA2G7 PLAC9 PLD1 PLEK PLEKHA3 PLK2 PLOD2 PLPP1 PLXNC1 PMP22 PNN PNO1 POGK POLR3C PON2 POPDC2 POSTN PPARD PPIF PPIP5K1 PPP1R11 PPP3CC PRKDC PROSER1 PRR16 PRRC2C PRRG1 PRSS23 PRXL2C PSD3 PSMC3 PSMD11 PTER PTGES PTGFRN PTN PTP4A1 PTPN6 PTPRD PTPRF PTPRS PVR PYCR2 QKI RAB11FIP4 RAB1A RAB27B RAB34 RAB39B RAB4A RAB8A RAC1 RAD17 RAE1 RANBP1 RANBP2 RANBP9 RAPGEF6 RAPH1 RBM10 RBM15B RBMS3 REEP1 REEP3 RFC5 RFLNB RFTN2 RFXANK RGL1 RGS1 RGS2 RHBDD1 RHOA RIBC2 RIN2 RNASE4 RPA1 RPL3 RPL8 RPN2 RPRD1A RRBP1 SAMD4A SAMD5 SAR1B SCG2 SCRG1 SCUBE3 SEL1L SEMA5A SENP3 SETD6 SGCD SH3BP4 SH3BP5 SHC1 SIGMAR1 SIRPA SKAP2 SLC11A2 SLC15A2 SLC16A1 SLC1A5 SLC22A4 SLC2A3 SLC30A1 SLC7A8 SLC9B2 SLIT2 SMAD6 SMARCA2 SMARCB1 SMOC2 SNAI2 SNCAIP SNED1 SNRPA SNX9 SP2 SPARC SPAST SPON1 SPRY1 SPTBN1 SREK1 SRPRA SRSF3 SSBP2 STARD5 STAT3 STIP1 STOX2 SUGT1 SULF2 SYNCRIP TBC1D5 TBL1XR1 TBX2 TCF4 TCF7L2 TDRP TENT5A TGFBR1 THBS1 THBS2 THBS4 THOP1 THRB TIPRL TKT TMED2 TMEM47 TNC TNFAIP6 TNFRSF19 TNFSF11 TNIK TNN TNPO3 TNS1 TOMM22 TOP1MT TOR3A TPST1 TPX2 TRAM1L1 TRAM2 TRAPPC1 TRIP6 TSC2 TSC22D1 TSHZ3 TSPAN11 TSPAN3 TSPYL4 TUBB2A TWIST1 TYROBP UPF3A URI1 UTP25 VANGL1 VASN VCAN VDAC3 VEGFB VPS26B VSTM4 WBP11 WDCP WNT5A XPO7 YBX1 YBX3 YWHAH ZBTB20 ZCCHC24 ZFP36L1 ZNF148 ZNF224 ZNF275 ZNF398 ZNF469 ZNF614 ZNF677 ZNF687 ZNF75D
Column: pone.0015233.s001.xls-Sheet1-Symbol
Caption: **Table S1**  Genes whose expression was significantly upregulated or downregulated by PTH treatment in whole human bone from SCID-hu mice. SCID-hu mice engrafted with Hg myeloma cells were treated with saline or PTH for 4 weeks. Mice were sacrificed 2 hours after the last injection. RNA extracted from the whole myelomatous human bone (five bones/group) was subjected to global gene expression profiling. Positive (POS) or negative (NEG) expression of those genes in Hg myeloma cells is indicated to assess cellular source of these genes (e.g., microenvironmental and/or tumor cells).(XLS)  Click here for additional data file

Paper: PMC3004797
